Gene lists read by software from the paper's tables and supplementary files (Rummagene). Names were converted to human gene symbols, whatever the organism studied; row order is not kept.

Genes (8): ARG1, CA9, CD24, CD274, CD47, CXCL12, MIF, VSIR
Column: v1.xml-Table_3-Target

Paper: PMC13732472
